Source: Rummagene, which extracts columns of genes from supplementary tables. Genes are given as human symbols even where the study used another organism, and not in the table's order.

Genes (1462): HNRNPA3, KMT2A, GSTP1, CDK6, ENPP2, SEC16A, MAX, SLC6A3, CHKA, HEBP1, KCNC2, YWHAB, BHLHE41, PPP1CA, RAPGEF3, AK5, GMPS, KRT10, HCN2, ADH4, DTL, SLC25A10, MATR3, EIF4G1, APP, ZNF174, SCN8A, EYA1, HSPA1A, SLC16A1, KRAS, NPS, SUCLA2, SCYL2, CLOCK, GHRL, BTBD9, ADRB2, SLC5A1, NKX2-1, CREB3L3, RPA2, RPS14, KLF15, DNAJC7, CDK1, BLMH, SSB, HPRT1, TAF1, PRKCG, IGFBP1, MARS1, TET2, NUP98, GCK, RAB1A, MT3, SEC13, KPNB1, WDR77, ATG14, FOXP3, HK2, METTL3, PRKCD, HMGN2, BRMS1L, USP38, DPYD, ZBTB17, NFKBIA, DAZAP2, KCNH7, CPNE9, OPN5, PGK1, DLGAP1, HDAC2, TSHB, DRD4, ROCK2, SYNCRIP, HNRNPH1, VAMP7, EXOSC3, CLDN5, ADRA2C, NRIP1, FBXL12, CUL4A, PSME1, ERI1, AMBRA1, PRODH, FBXL6, PRKCA, TCF7L2, ADH7, ID1, ERN1, PPARA, WDR5, TUBB, HMGA1, BGLAP, WEE1, WAPL, FLNA, HCRT, AKAP13, ADCY8, DUSP4, CSNK1E, AHNAK, PIK3CG, UBE2N, RORA, RFX4, SLC41A1, NCOA4, DET1, TPTEP2-CSNK1E, AVP, EEF1A1, ALAS1, ELANE, GAST, LPL, NPSR1, MAOA, EBF1, MAGEC2, ACTB, G0S2, CTPS2, USP11, IGF1R, VIPR2, RHOD, RBP4, CAMK1, CDK5, FGF8, ATF3, COP1, GNAI1, PSMC5, XBP1, BRMS1, EGR1, TIMP3, HFE, CEBPE, RPS17, NES, NAMPT, SORCS1, PTPN13, CSNK1A1, LRRC4C, ALB, PER3, GBA1, RACK1, GFRA1, DICER1, NTRK3, PRNP, ABCC4, METTL14, PLEC, SETX, NEUROD1, SIAH2, CPNE8, HAT1, ASMT, OR10R2, PRKCB, PFKFB3, ENOX2, DDX17, ACACA, PLCB4, CAMK2G, DNM1L, MMADHC, HIF1AN, ACHE, VEGFA, TNRC6A, ZPBP2, TELO2, TGS1, TNPO1, ABCC1, VWF, HNRNPK, PI4KA, MANBA, PPP1CC, HNRNPA1, UCP1, NMU, CDC16, IFNB1, ADIPOR1, MAPK14, UBA1, EEF1A2, CSNK2A1, ARNT, AHR, RPL39, ZNF662, ATP5MC3, HLA-DQB1, LBR, HNRNPL, ADRB1, HNRNPA0, ABHD14B, MMP3, PPP2R2D, TGFB1, HSD11B1, KHDRBS1, APMAP, CYP11B1, MRGPRX1, CGA, AFF2, CEBPZ, RARS1, DEFB1, DDAH1, KMT2C, GIP, PTGDR, DARS1, CYP1A2, GNAS, GPR176, DRD1, ADCY10, TRRAP, RAI1, ILF3, SLC10A2, RBPMS, GAPVD1, HBA1, MAP4, TDO2, SKIC8, ANP32A, ADIPOQ, CD47, TNFRSF11A, PTPRT, COX11, GHSR, PLP1, ABCB7, HNRNPH3, SERPINA6, RPS6KB1, MT1F, DDIT3, HRAS, RBM4, RPS6KA5, NRARP, SSBP1, HERC2, FABP7, CUL1, PTPRD, RNF19A, PDE4A, PIK3C2A, SMN2, PEMT, PNOC, ST3GAL1, FFAR1, COPS2, MT1A, NUP88, HDC, NMNAT1, CAMK2D, CCKBR, RPS6, DNAH8, HELLS, EPAS1, HIKESHI, ESR1, TNF, JUNB, MTHFR, ADCYAP1, FBXL14, MCCC2, LGR4, GNAI2, CYP2C8, CTPS1, MAPK3, SIK1, LRPPRC, PSMC6, LOC102724428, NOCT, DNAJC2, ATRIP, CHEK1, SDHD, ATM, SUMO1, EFTUD2, NPAS2, PURA, S100G, KAT5, COL9A1, HSPG2, IL2RA, RUVBL2, RNF40, SLC25A27, SNAI1, RGS16, AOC1, APRT, HSPA8, H2AC6, HES1, ABCB1, CNP, IFNG, FBXO31, ALPP, DHFR, SUV39H2, CD63, ACACB, FOSB, PROX1, AURKAIP1, ATF1, NOS1, POPDC1, CCND1, YWHAE, CEBPG, MMP2, HDAC10, NME1, YY1, EXOSC5, CXXC1, PTS, NHERF4, NFKB1, RND3, SPSB4, MEN1, CHRM3, KCND2, SLC9A3, CYP17A1, HCFC1, PABPC1, RAD1, RGS6, CEBPB, EEA1, TFRC, SPTSSB, RALY, AADAC, PI4KB, PTPDC1, ABCC3, TARDBP, ATP1A3, MYCBP2, TEF, FANCL, TBL1XR1, PIK3R5, GNB2, ITPR3, LY96, RXRA, RAD18, PSMD1, NR3C2, UBB, TSPO, NEUROG1, ATG7, SLC2A3, THRAP3, EMD, EXOSC2, GRP, ATP5F1A, NEFH, CASP8, CST3, SMCHD1, NR5A2, TPH1, CCNE1, CDK5R1, YIF1A, MPO, MYRIP, TLR4, CYP8B1, TUFM, HSD17B4, GRM1, NAGLU, EDN1, RAN, SLC6A2, GPT, TRPV6, MTARC2, KIF11, TUBB3, PIK3R1, NGF, PTGS2, NAT2, ATP1A1, CAPZB, MCCC1, PEPC, TRIP12, HNRNPF, CYP19A1, ARF1, DIO1, HAS3, TFEB, DOCK4, RARG, KRT2, CDC14C, HSD17B10, SMAD3, GLYATL1, EIF4G2, ZNF704, PTGDS, PDIA6, FLNC, SST, GSTM3, MYH14, MECR, PRKDC, PSMD12, VCP, TAB2, SLC3A2, ALDH6A1, EIF3E, SF3A3, TLK2, VAPB, TPO, NCOA2, ICAM1, RPS19, PELI2, SLC24A3, PER1, BMAL2, GRIN2A, ENY2, CCT2, MED30, NDUFS3, CCS, PCNA, TCN1, SNCA, DIO2, SCT, PTEN, GRIN2B, ATF6, PSMD3, CREB1, ZBTB20, PROK1, ALDOA, HNRNPM, MIF, TLN1, HMOX2, SLC22A1, THPO, ADA, HID1, CYP7A1, BAG2, ID2, AFP, AVPR1B, VRK2, GLO1, CHEK2, RABGEF1, COMT, YTHDC1, PRKACA, TMPO, POU1F1, PSME2, HNF1B, UTS2R, HABP2, CALB2, PROK2, BACH1, PTBP1, MSH6, DDX3Y, CUL7, ALDH9A1, GAPDH, AHCY, CAND1, RELB, SERPINE1, BACE1, CYP1B1, TRPA1, LDHB, UCP3, PRDX6, CALB1, PIK3R2, ACTN4, SRC, ABHD5, CRHR1, ROCK1, PRKACG, TIMELESS, PDE4D, HSP90AB1, ACSF3, CYP1A1, ACADS, ID3, HSP90B1, PCBP1, CRX, AGRP, USP2, IL4, SLC25A17, HTR2C, PPP5C, NOTCH1, GSN, BAD, PAX4, CRTC2, ERO1A, DDOST, NR4A1, PRKAR2B, CTNNB1, LDHC, PPM1L, HSPA5, IRS1, MYOD1, CHRM1, USP9X, GATAD2B, TOPBP1, PRDX4, PASD1, SPCS3, CD36, CHI3L1, KMO, TRAF2, SEPTIN7, NXN, AZIN1, STAR, SLC46A1, VTA1, EEF2, TAC3, ATF5, DROSHA, ARRB1, INTS7, SIN3A, PVALB, PPP1R3C, TXN, KDM2A, OPCML, MTMR6, USP21, MRE11, TPH2, SEC23IP, KPNA1, CLTC, PRMT5, NR1I3, IL1A, DDX20, MMP9, ADSL, H3-3B, COPA, ACKR1, TRIM28, CA6, ACTL6A, HTR7, CSNK1A1L, PARP1, MTTP, TBL1X, HDAC3, DSCAM, ANAPC7, MED1, NDUFA9, PSMA4, MCM7, PCCB, HTR3A, CHD2, BAZ1B, PDE6B, RAD9A, RPL10, ORMDL3, PPP4C, HOMER1, CTBP2, UBA52, CDKN3, CYP2A6, XDH, HTT, ANGPTL8, REN, NAALADL2, CSF2, KDM8, THBS1, GRIN2C, NR1H2, CACNA1A, DBP, PPARGC1A, CALR, NFIL3, ZNF44, UBE2O, APOA1, ID4, IL1B, NLGN1, PDC, SNRNP200, ADORA2A, PFKP, YTHDF2, KISS1, GNB3, IL2, STXBP1, FBP1, SKP1, AGMO, RPL4, NCAM1, MAGEC1, MAPK1, CIART, CARTPT, RRAS2, DIO3, INSL6, SEM1, PAX6, AKAP8, CTCF, PPP2R5E, SUMO3, XRN2, BAX, AHRR, CHD9, GPT2, RHO, AVPR1A, OGG1, ENO1, CCL4, RRH, HADHA, SFTPC, DDX5, GNS, PTCH1, SULT1A1, DDA1, SULT2B1, IGF1, EGFR, HNRNPDL, PML, HBB, NOS2, CDK2, PPARD, MDM2, PABPC4, CXCL8, PPP2R2A, RBL1, RAD17, BRF1, BDNF, GFPT1, SLC2A1, PPAT, HADHB, IL1RN, PGR, ETS1, CACNA1C, DCTPP1, SKP2, PDK4, FAS, TP53, JUN, ALDH2, GH1, PROKR2, PRMT1, TUBA1B, LMNA, CIAO2B, GNB4, NECTIN1, KCNG2, NOX4, PLIN1, TPT1, GHRH, MAPK8, COPS8, INTS2, HNRNPH2, SOD1, HDAC1, GRIK2, PLAT, UGP2, PPP2R1A, UBR5, TSC2, NPAS3, CLSPN, RARA, SLC6A4, EP300, FDX1, TIPIN, FERD3L, SOX14, QDPR, MAP2K7, SLC27A1, RBP1, OPN3, NABP2, GRIN1, CBLB, APOE, ATOH7, BMAL1, MTAP, ETV6, CYB5R3, PPP2CB, PLAU, GUCA2B, MITF, ADORA1, RRBP1, ATP10B, PCCA, RPN1, FXN, SIRT6, NR6A1, HNMT, RORB, GBA2, OXTR, RHNO1, TRPV5, VDAC1, CS, CSNK2B, CELF2, USF1, PSEN2, HPGDS, NFKB2, QKI, GPI, CRY2, EZH2, MYC, MAGEL2, HLF, DYRK1A, USP7, LEPR, GNRHR, MECP2, RPS27A, NR1I2, MTNR1B, SRD5A1, SMARCD1, SDHA, CIDEC, CCAR2, GPRASP1, ADK, HSPA1B, SMC1A, PNPLA3, CDC34, GRM5, CRY1, PSMC4, CCT7, AGT, DMAP1, PIGF, H2BC12L, ESRRB, ARNT2, RAE1, ELF3, XPO1, ADARB1, TRIM24, B4GALT2, SLC12A2, SYP, CCT8, DDHD2, HDX, SPSB1, TRIM35, MTNR1A, CALCA, GRIK1, RANBP2, IL6R, DCP2, NASP, TYMS, DHCR7, PHLPP1, PPOX, H1-5, CCT6A, FAM50B, DNAJA1, PSMC3, ABCC2, EPB41, CRH, BRD4, GLP1R, KRT17, TAT, UTS2, ATP6V0B, ACTN1, ADD1, ATF4, SULT2A1, OPHN1, SIM1, PAH, CCL2, CDH1, PFAS, HNRNPA2B1, SYVN1, TRPV1, QTMAN, SFPQ, GATD3, PSMB1, MT2A, HSPD1, CLDN1, SLC2A2, NOL7, CAVIN3, BOK, CES1, RPSA, RPS2, UBE2I, DCAF8, KAT2B, KRT6A, CBX3, APOB, NFE2, EXOC1, NR2F6, EXOSC4, ADCY3, HS3ST2, NTM, PRDX2, GPD1, CTXN3, MAFK, GALNS, KDM1A, VAPA, LDHA, YWHAZ, ENO2, UBC, SELE, PRKAR1B, NCOA3, KCTD8, MCM4, HCRTR2, PDK1, CPT1A, SERPINA7, CSNK1G3, CRTC3, FOXO1, ACLY, KDM2B, GLUL, SERINC1, PRF1, TF, ZNF207, RBCK1, PSMC1, RND1, RBM3, CKAP4, MEF2A, PAICS, INPP5D, SPRY2, PSEN1, GLDC, ASS1, RHOA, HEBP2, SMC2, CLDN4, CP, EIF4A1, BRCA2, RPS4X, HTR1A, IRF4, TCP1, EIF2AK3, FGF21, OPRL1, ANGPTL2, ING3, SIRPA, FOXN3, RBX1, MAT1A, RAD21, BHLHE40, CD180, HMGCR, IRX1, CCT5, PRDX1, STBD1, PHB2, RING1, JAK2, SDC3, GHRHR, MYBBP1A, COPS6, PRKD1, RPS3, KLF9, ADCY5, KCNMA1, PEBP1, ITGB1, HSP90AA1, PSPC1, BTG1, FDFT1, PRKG2, DHX29, TWIST1, GNAQ, HNRNPD, NR1D2, RORC, ECE1, CYP11B2, MED9, NPY, SDC4, PPP2R5D, TAC1, NCOR1, NCOR2, RPE65, PTMA, GNA11, DCAF7, LDHD, ZFHX3, MCM3, MEF2D, DRD2, CA14, TGFB2, ADCYAP1R1, GGT1, NME2, BAG1, GSR, FN1, STX1A, CDKN1B, CIRBP, BMP4, DGKQ, MAT2A, PHGDH, NGFR, FOS, RAB27A, SLC48A1, CDKN1A, SMARCD3, ADAR, PSMC2, SIX3, OXT, IDS, CSNK1D, RB1, PPP2CA, PKM, YWHAH, ASCL1, GC, TKT, KITLG, CREM, TH, BTRC, AKR1B1, ARID1A, PRKN, RAB5B, TBL3, SUV39H1, HTR1B, CYP21A2, COQ10B, ITPK1, FBXW11, LEMD3, NR0B2, PRKAA1, NR1H4, BLZF1, ATIC, MEF2C, FBXL22, DDC, NR1D1, FBXO22, SERPINF2, OBI1, MEIS1, BAZ1A, DCAF11, SREBF1, DCLK1, IDI1, G6PC2, AQP3, CRKL, HIF1A, IMPDH2, PTPA, EIF4EBP1, INS, NFE2L1, KAT8, GLUD1, RBM4B, HERPUD1, APC, RELA, DLK1, CSNK2A2, GEMIN5, PLK4, EIF3B, LMAN1, ST3GAL4, SCN5A, FBXO9, CRTC1, NQO2, KCNH4, MED10, DUSP1, MAPK9, RHBDD1, NR3C1, HNF4A, GSK3B, CCNA2, GFPT2, NPY5R, SHBG, CSMD1, TBXT, AK1, HMOX1, VRK3, CHRNB2, NTS, AR, MAP2K5, CYP3A4, FKBP5, GSK3A, CIPC, NTRK1, PRKAA2, HSPA4, ACER2, CSE1L, NUDT3, AANAT, CREB3L1, FABP4, ANKK1, EBP, ARHGDIA, XPA, USP30, ZFR, PSMD8, SPARC, TOP1, MTOR, BRINP1, G6PC1, FBXW7, SULT1A2, MMS19, ADCY1, EPHB2, RASD1, GPR50, COX7B, ZNF423, PER2, CAT, UBE2K, LIPE, CYP51A1, KDM5A, RPS6KA1, HELZ2, RGS20, SCYL1, TOB1, RPL38, CDH13, STAG2, MAPK10, GDF15, FHIT, F7, IMMT, UBE3A, EPRS1, CYP11A1, RBP2, SP1, FBXL8, SUGP1, TCAP, PSMD13, PANK2, CCT4, SREBF2, PKLR, DDX3X, PRKACB, PABPC3, MCL1, PPP2R1B, PTGR2, ATP5F1D, GCG, CBL, SENP1, HLA-DMA, ATR, FBXO5, DHX15, ADRB3, APOH, H2BC11, IDH1, SRPRB, CSF1, TANC2, OPN4, G6PD, FADS1, MCM5, CDK4, GNRH1, EHMT2, NCOA1, ARL4A, NPY2R, GADD45A, SCP2, GCN1, P4HB, CARM1, PSMD11, DHX9, MC3R, GARS1, FDXR, CPS1, GNAZ, PCBD1, NMS, JUND, BSX, PPP1CB, KMT5B, EZR, YWHAQ, MAP9, NOS3, PNMT, GCKR, C1QBP, HSD11B2, DDB2, FBXL3, PIWIL2, OLFML3, GUSB, TRH, NCOA6, EGR3, HDAC9, FBXL15, NPM1, ATF7, HSF1, SLC25A5, MTA1, ATF2, ST3GAL3, RNF2, BRWD1, GCH1, DUSP6, FBP2, BATF3, BCKDK, P2RX7, SETD2, SRRD, INTS3, FASN, CREBBP, MTHFD1, CREB3, NONO, TERT, KMT2D, TIMP1, GFAP, ADRA2A, PSME4, CSN2, HCRTR1, RPL3, KHSRP, MYF6, PRKAR1A, MC4R, GJA1, SIRT1, HUS1, FBXL17, TDRKH, AKT1, PIWIL1, LCORL, HBA2, CYP2C19, TAGLN2, TNRC6B, USP46, ACBD3, EPO, RPA1, XRCC6, CYP2E1, SRM, THBD, NCOA7, NXPH1, NCKAP1, MAOB, ESR2, PDPK1, ANKS1B, VAMP2, H2BC15, SMC4, GRM7, TOP2A, ELOVL3, POMC, MAP2K3, STAT3, PRL, CUL3, HK1, NUDT12, PDE12, ERC2, KCNQ1, OSBP, CCK, MDH2, RPL36, IGFBP7, DDB1, CEBPA, NFE2L2, IKBKB, XRCC5, IFNA1, CDKN2A, IARS1, S100A1, OGT, GABBR1, CSNK1G2, MFSD2A, PRKG1, ADIPOR2, DRD3, ACE, EGF, IL6, CUL4B, CAVIN2, UCHL5, CAD, RASSF8, ELF5, CYP7B1, CYP3A5, ODC1, PBRM1, TXNIP, FUT5, SMC3, ME1, CHD4, TXNDC2, SULT1A3, FOSL2, NR1H3, PPARG, MAGED1, POF1B, SETD7, RAP1GAP, KLF10, UCP2, NUCLEOLIN, RUVBL1, CYP2D6, CDC25A, APOA4, TINF2, THRA, MGMT, CACUL1, PRKD3, EIF4A2, CLEC1B, LEP, OPRM1, RYR2, GGT7, VIP, PSMD2, DYNC1H1, HUWE1, SCN1A, HNRNPU, ENHO, SPR
Column: aging-16-205961-s001.xlsx-Sheet1-Supplementary_Table_1_List_of_1_471_CRGs_obtained_from_the_MSigDB_and_Genecards_databases

Genes (1399): PKIG, FZD1, NICOL1, DFFB, PLEKHG5, ZFAND3, METRN, PLCXD3, KLHL7, SRA1, MINPP1, SMCHD1, TDRD7, RDH13, CREB3L2, CEACAM6, NIPA2, SDC3, PANK1, HSD11B1, NKPD1, SLC7A6OS, INHBB, SSBP2, IL1R2, AHNAK2, GLI2, LGR5, TYR, ARPC1B, WIF1, SCARA3, ADCY5, CGGBP1, SPINT1, SLC18A2, ETS1, CYP4B1, MAGED2, INF2, SLC23A2, ATP6V1C1, DKK2, KCNK5, LPGAT1, DIRAS3, A2ML1, ATOX1, ABCD1, TMT1A, FUCA2, EVPLL, LCE2B, ANKFN1, PHF19, CNIH1, G6PC3, CNP, KLF8, PTK6, ADO, STING1, LPCAT1, CYP2U1, CKMT2, RORC, CMC2, SSBP4, HOOK2, APPBP2, SGCD, PHACTR1, CLDN1, GTF3C6, STX2, PSEN2, SDSL, PDP1, EME1, ECRG4, GIPC2, ZNF385D, NUDCD1, TPP1, TCEA3, WWC1, NARS2, WARS1, SLC27A6, IMPA1, NAT14, MAPRE1, CIART, CYP2W1, NCBP2, TUBB4A, BICD1, PRSS8, PCP2, ELAPOR1, IFT81, FAT3, SERTAD4, MICAL2, EMP3, MAFG, FTH1, ZDHHC11, SGSM1, MYO5A, PDE3B, KDF1, GLYATL2, ADRB1, DENND5B, PLP1, ENTPD3, SLC6A15, CNDP2, CTBP2, PYCR1, EFEMP1, SEC14L3, EPHX2, NOTCH3, PDZD11, UBFD1, ADGRF4, IL34, POMP, HEY1, PTTG1IP, LYSET, E2F7, EPB41L3, SLC6A2, SLC13A2, MRGBP, ALDH1A3, CAPZA3, POLR3D, RPRML, GATA3, C1orf210, FZD9, PPP1R14D, ATG9B, TLE2, TGM5, GPM6B, SERPINE2, WIPI1, TMPRSS2, ETV5, HS3ST4, PTPN18, BCL2, LY6G6C, PHYHD1, ACOT7, CYBA, PAIP2B, PSORS1C2, LYPD1, CENPN, NRAS, TUFT1, AZGP1, JAM2, BEST1, AIMP2, KCNK1, PIMREG, KPNA2, GMFB, CDK4, IKBIP, BPGM, DNAJC22, HEXIM2, CCDC78, SSH1, PGRMC2, SLC45A2, SNCA, FGFR2, CDH22, FAAH, EPHA7, DACT2, CA12, MYO9B, GABRA4, SLIT3, NUBP1, GPAT4, TINAGL1, PLOD3, GPR19, ZNF681, CAPN3, THRB, GRTP1, GSTO2, SAMD4A, RAPGEF5, LDAH, ST3GAL6, MANSC1, SLC7A5, AR, ATP1A2, SEMA4G, MYO5B, MYCL, FOLR1, SLC16A1, SERPINA12, CNIH3, CITED1, SRGN, KRT73, SLC43A3, STEAP1B, AP1S2, TLR5, CHMP4C, PCP4, E2F6, DES, C12orf76, IRX4, KIF3C, MAN2B1, TSHZ2, PNPLA7, GMPR, PNKD, SEMA4A, SUPT3H, TNFRSF25, CCDC167, CES4A, MYO1B, TPRG1, PDE10A, PADI3, CAMSAP3, GNG5, PNO1, TTYH3, CCBE1, CRB3, DOK1, SH3RF2, KCNK7, GPR158, IFI6, DERA, PRR15L, RAD51D, RTP4, ASAH1, NHSL3, TFCP2L1, GPSM3, GPR85, MPP7, CALU, COL21A1, STMN1, ISM1, PAWR, KIAA1217, ACTG2, BCL11A, SEMA5B, GLMP, LRRC8D, SRRD, CPE, TRPV6, RTN4, FOXI1, CHST11, MXRA5, PITPNM3, ZCCHC3, RPP25, ANKRD44, TIGAR, PIP4K2A, ATP8B1, RSPO1, RERG, GALNT16, NME1, CSRNP2, C3AR1, GSDME, ITGA2, CYBB, TEAD3, PARD3, PLK1, ADGRE2, RHOJ, KRT7, GPR143, CKS2, UBE2J1, PIEZO1, TNMD, ZBTB16, SERPINE1, PLAT, CDC42EP3, AS3MT, GPT, PWP1, FMN1, ACAD9, LRBA, ANKRD18A, SCN7A, MGAT5, KRT33A, MLX, HES6, ARHGEF11, ST3GAL4, MACC1, SACK1B, CYP4F12, RAB7A, HSD17B7, ATP2C2, KRTCAP3, SCNN1G, CNN1, HS3ST6, GRB7, DGKA, MELK, HCN3, FOXD3, MX2, ASPNAT, GPNMB, ZWINT, CIMIP2B, PMEL, DIP2C, GDPD2, PSAP, RFLNB, JUP, SLC25A32, SYNPO2, LCP2, FBLN1, CPSF3, GRAMD1C, CXCL1, C6, MARCKSL1, CPEB2, STRADB, CKLF, ADAM33, TMEM74B, HAPLN3, KLK11, HACD3, TPST1, GJB5, POU2F3, EXPH5, LAMB4, STK32A, CAPRIN1, GNPDA1, NETO2, PREX1, AEN, MPHOSPH9, LAMA5, CYP3A43, RASSF6, METTL9, PRSS16, SLC52A1, RNF166, CAP1, PTGS1, RTN3, PPL, CRACR2B, ELP3, BLM, CCL4, PHTF1, SEZ6L, TRIQK, IGSF1, THEMIS2, LRMDA, NRROS, COL23A1, GNS, STX19, EDA, ZNF106, CTNNBIP1, TNNI2, TNFSF9, INPP5F, CENPO, PUDP, MRPL17, LPIN2, ARHGEF37, STRIP2, MYRFL, LRP4, GLDN, RNF114, MSI2, TMPRSS6, PTH1R, ALOXE3, APBA2, ZSCAN9, EPPK1, ISYNA1, ARR3, MMP17, GDF15, CDC50B, FOXA1, CYP39A1, MUC15, MS4A7, S100A1, SLC6A8, PAG1, NBPF20, USP48, GRHL2, FAT2, STX7, ACTA2, NAGA, STK10, SCARA5, FNIP1, KRTAP9-8, DYNLRB2, MFSD2A, ARHGAP44, SDC4, KIFC2, MARVELD2, CDC14B, TBX2, KRT8, RFX5, QPCT, CD320, CPEB3, AGFG2, IRF4, AGR2, MYBPC1, CIAO2A, FAM167A, GUCY2C, AACS, BAMBI, FCGBP, RABIF, NRIP3, ARHGEF19, CCDC178, KIF2C, MCM10, PGAP4, PGAP6, HSPA13, PRDX4, ACTA1, KCNN2, ADIPOQ, NOAZFP, C1orf216, PGBD1, CHP2, ATG16L2, RUBCNL, CLCA4, KDELR3, RENBP, ITM2C, USP51, CD300LF, C4orf46, SIAH1, SPECC1, FOXN2, DQX1, TTC7B, IFFO1, COL7A1, ABCC3, GEMIN6, CCL27, POLR3K, HPS5, SYT8, GPRC5C, BTNL9, BTG3, METTL13, POF1B, KRT15, SEC14L5, MTFP1, C2orf15, PPM1L, IGSF9, RSPH14, KATNAL1, CD207, SYN2, WDR35, HMCN1, PFAS, PLXNA1, IGSF6, LLGL2, ACER1, RHOV, DCLRE1B, GPRIN2, MEF2D, AKIP1, S100B, ZNF280B, BRI3, SCG2, RAB27A, ZC3HC1, SDCBP, CSNK1D, CYP3A7-CYP3A51P, LMO1, CTSZ, VTCN1, EDNRB, CA14, QPRT, EVPL, PRKD1, RNFT2, EXO1, CAPN13, DLK2, ASAP3, RGS1, SBSPON, SGCG, PLA1A, ALOX12, ZNF697, PLEKHG6, GPC1, MAMLD1, MRC2, NRP2, DENND2C, SRM, TECPR1, CNOT12, CRIM1, EIF4EBP1, AGPS, ARPP19, MYOCD, CCDC71L, RXRG, CXCL13, CD63, CYREN, BSPRY, PLXDC2, SMYD3, SLC31A2, PPT1, MAD2L2, EN2, PSAPL1, PIP, NTRK3, TRIM29, CAPN6, DEGS1, A1BG, CLDN8, RNF112, CNKSR1, SUPT4H1, IRF6, TMEM170A, STIM1, SLC60A1, KRT74, PRAME, ATP13A4, MRPL44, CDK2, AKR1B1, P2RX7, IL20RB, UTP25, CTSS, LGALS3BP, CAMKK1, RPS6KA6, DLG2, NMU, GNG2, DOCK7, H2AZ1, L3HYPDH, CYP3A5, IPPK, MAB21L4, PTPRK, MYO3A, FCMR, STAC2, PLEKHO2, HSPB3, SPATA18, FCRLB, SLC22A3, ULK1, IRX2, BOC, STAR, PARVA, HEBP2, URM1, ACTC1, CTNNA2, CPN1, BCL11B, TJP3, IFIT3, SLC23A1, DPY19L1, MAB21L3, EPM2A, SMPDL3A, OSBPL9, TBC1D7, TMEM268, MAD1L1, AKIRIN2, SLC4A2, GNG10, GHDC, NDFIP2, TBC1D31, DCST2, ANGPTL6, SLC35B4, AURKA, ASB9, CRY2, C14orf119, SRPX, ASS1, DNER, SDR42E1, FBXW7, RASSF10, LSM10, AP5S1, CD1A, INTS13, SNCAIP, MC1R, KIAA1549L, COPRS, M6PR, FOXQ1, SEC22C, CA3, E2F1, VIPR1, ZNF750, AQP5, EXOC2, TSPAN8, NPY1R, DEGS2, BNIPL, TRIM51, CTSL, RIPOR1, PRB3, ABL2, ZNF696, ZBTB10, PRPS1, B3GALT6, ZBTB7C, NOS1, PLLP, P2RX4, RUNDC3B, GSTM5, H2AZ2, RHOBTB3, AGK, LYSMD2, C1orf116, RHOQ, SPINDOC, ARSL, ANK3, CHKA, BFAR, OPN3, VIT, PDZD2, BCL2A1, TNS4, CA6, ACTR2, RASSF3, ADGRD1, DIPK1C, SMIM22, PLAGL1, SAMD12, CRACD, TGM3, NTRK2, RNASE4, GPR157, LNX1, EFNA4, GPRIN1, HUS1, GSE1, EFS, GAN, ZNF273, EDAR, KRTAP11-1, GJB1, TMC4, SAT1, SGCA, ASB7, WDCP, SNX30, MFSD12, AJUBA, TRIP13, PPEF1, TBCB, PPP1R13B, UPP1, PKNOX2, LMO7, EPHB6, CGN, KPLCE, ECHDC2, EPB41L4B, PAK6, FZD10, AMMECR1L, NUCB1, KLB, ATP13A5, NEXMIF, MYLK, BTC, SSH2, TCEAL7, CENPF, GSTA3, RAB5C, KCTD1, XKRX, OSTM1, IL37, BMP2, SLC26A7, ICAM1, NEK6, TRIM27, TNFRSF21, RNF144A, C11orf96, PLA2G4F, DBF4, CDH19, ATP6V1C2, GLA, TACC2, CYB561D1, PTPRF, RAB8B, C5orf46, PHYHIP, PIK3C2G, PARM1, TCEAL2, DIABLO, GAS2L3, MST1R, PRTG, COBLL1, ADISSP, EPHB3, SCGB2A2, UBB, SIRAL1, KCNAB2, SLC38A6, AP2B1, HTRA4, DRAM1, ABCC2, SLC15A4, ANKRD28, CXCL8, NGEF, MAD2L1BP, IL24, WNT16, VMP1, PHLDA1, FGFR3, GSTO1, GAPDHS, GUCY2D, MSC, GRHL1, CNOT9, GRIN2A, ZKSCAN5, EFNA1, CNPY3, PLEKHN1, SLC25A19, SSTR1, RASSF7, CCR1, ADAM12, ALS2CL, ZG16B, GCNT2, TLCD3A, RAB33A, CHST14, C1QTNF6, NLK, PCDH19, HTRA2, LY96, IGF2BP3, AP3M2, ACP5, NME4, KLC3, MPV17, COL4A5, BATF2, TFIP11, MYEF2, DYRK2, PEBP4, RNF39, COLGALT2, ATP6V1B2, RAB32, MTHFD1, LIPH, ADSL, DOCK10, C7, SPC25, OSR1, FAM216A, TLNRD1, LYPD6B, ATP8B2, CCDC43, REEP1, POT1, MITF, HMGCS2, SGK1, ANXA5, TOP6BL, TP53AIP1, PRKACB, STARD5, ZMAT3, MAMDC2, C6orf132, PGBD4, TENM1, STAT5A, KRT19, YKT6, CMTM1, MINAR1, CADM2, GK5, PLSCR1, EID2B, DSG1, SUGCT, C17orf58, C1QB, SLC7A7, GJB3, PLA2R1, HSD11B2, TDO2, PPP3CA, EMX2, CNNM1, CENPL, NANP, CDKN3, DCD, MMP1, PTPRT, PRKAA2, POC1A, MLANA, SLC16A4, EPOR, ACVR2A, ZNF200, KRT23, TMCC2, SCGB2A1, PGAP2, TRPV2, KRT72, ELL3, FOXN1, SLITRK4, LRRN1, SCNN1B, STXBP1, CYP2B6, TXNDC12, GDF11, NMNAT3, TNNC1, MIMS1, HACD1, C15orf62, EOMES, MPZL3, SH3GLB2, SP6, RYR3, MS4A4A, TXNRD1, PRMT2, DOP1B, TMEM132C, C1QC, GABPB2, CERS2, KLHL6, KBTBD2, CIP2A, CACNB2, SMS, C11orf24, PRRG3, HSD17B11, UBA2, SLC2A6, PRB4, PPP1R26, KLHL12, MLPH, UBXN8, KCND3, SOX10, IL18, CYP3A4, PSRC1, SCEL, ERICH5, KRT31, SAMD9, CHAC2, CHST10, FYN, TMEM230, BRAF, DUOX2, SMARCD1, E2F3, SPRY4, SRI, ALG8, INAVA, MOK, SH2B3, SCD5, OSR2, KLF4, TMEM213, B3GALT5, HELZ, MLEC, CPPED1, RBL1, PALMD, WIPF1, DBNDD1, CHSY3, KLF5, MEGF6, FAM222A, RIC8B, PRELID3A, TMEM201, ZNF622, SLC13A4, METTL21A, APH1B, CLDN10, WSCD2, LANCL2, SEPHS2, KIF23, LYPD8, ACOT9, CRISP3, AZIN1, RPRM, SLC16A14, IFI16, LGR6, PIK3C2B, FCRLA, NLGN1, UBL3, GZF1, KIAA1755, CFAP20DC, IFNAR2, MIA, DLG5, TFPT, PAMR1, ARHGEF28, INPP4A, USP11, GYG1, BICDL2, VLDLR, TG, PER2, TAF1A, TRIM63, ZNF711, OAS2, EFNA3, ALDH3A2, BICDL1, STARD3NL, BTBD16, ARSB, RGS20, DUSP4, SLC4A11, FERMT1, BTN2A2, NPNT, TMEM231, CLXN, EGR3, ADAM10, CFTR, CDHR1, ING1, PRKAR1A, SLC20A1, HLF, PARP1, TMEM132B, CYTH3, PAQR8, ZNF281, MMP28, FRY, SLC46A2, SUSD2, DMXL2, SOCS6, PTRH2, TMEM254, LASP1, CDCA5, ELMO3, NDNF, NFKBIE, TMEM125, CBX3, ELF3, RAP2B, CMYA5, YRDC, LRR1, FAM13B, TPM1, WNT2B, CXXC5, CKB, CD99L2, PRDX2, GYPC, LRRC59, TP63, TMEM184A, FLOT1, INPP4B, OSBPL2, WFDC5, LILRB4, SPP1, TNFRSF14, GYG2, LARGE2, CITED4, PHTF2, KLK1, VIM, CRYBG2, KBTBD12, TNFSF4, TTYH2, PPP1R13L, DPH3, ATIC, PNMA6A, KIAA1671, NEBL, CLDN4, EFNA5, AP1M2, CDON, SP110, POFUT4, ARMC9, PRRG2, NAP1L2, PLCH2, CDK5R1, KMO, CTPS1, HNRNPLL, PAX3, ENTHD1, ELOVL4, C10orf90, SYT17, FCGR2A, CIAPIN1, SLC1A2, SNX10, FRMD5, ANO9, ASXL1, UBE2D1, ILDR1, TMEM61, ST6GALNAC3, IGSF10, OVOL2, CREM, FLNC, LDHB, DNMBP, TRAK2, GREB1, EPCAM, PRDM6, CORIN, GRB10, LMOD1, PIGM, NOL4L, RABGAP1, CNTN2, EMP2, BBOX1, VPS13D, RSPH1, KLHL15, HOPX, B3GLCT, HPS1, TNNT2, MAGI1, TNFRSF18, CFAP107, PFKM, PTPN3, PIK3CD, OSBPL6, CEACAM7, ERI1, EFHC2, THEM4, WNK2, CCL8, ANO1, ARK2C, ZNF322, PALB2, PKN1, SHANK2, ZHX1-C8orf76, COTL1, C19orf12, AOX1, RNF157, SLN, LRRC17, ABHD5, MT4, LCT, PPP1CB, SCGB1D2, SETDB1, NR3C2, GPX1, GNG7, VAT1, CUTA, ID4, ZSCAN21, TNS3, LRRC18, ARNT2, ELF5, SDS, FAM220A, NFIB, SPIRE1, PNPT1, RHBDL2, GPR137B, LIPA, SYTL1, RHOBTB2, DTX3L, SH3YL1, ADH1B, GGT6, RERGL, SPRED1, RORA, KRT2, IL12RB2, ENTPD6, CHST6, IFI35, KCNB1, PKP2, KIF4A, ACBD6, PTTG1, SHC4, AFTPH, LGALSL, FARP2, DLG3, LHFPL2, NRXN1, WDR81, GNA12, PPM1D, CASQ2, KHDRBS3, PPM1J, IGSF11, ALX1, MDFIC, FANCF, F10, RAB26, ZEB2, DLX3, TUBB2B, POPDC3, SLC2A12, TRIB2, CTXND1, KCTD21, PRXL2B, KLC1, SHC1, TDP1, SHROOM3, EMC8, MUC20, FUT4, BACE2, PPP1R1B, YBX2, SLC1A6, KRTAP3-1, AGTR1, MUCL1, HERC5, SORT1, CD34, PSME3, ARPC5, HPCAL1, CEBPA, DERL1, SH2D2A, CD83, THSD4, TMEM14A, KRT77, COPS8, CALCOCO1, RCAN2, FOXF2, OBP2B, NEB, LEF1, CDS1, TYW2, ANKRD35, CLSTN2, SLC35C1, ANKRD33B, PTPRM, DUSP6, ST3GAL5, C1QTNF7, WDFY2, RAPGEFL1, SPSB1, MYH14, ROR2, SPHK2, CABLES1, WNT7B, SYDE1, LIMD2, CNGA1, PACC1, CFD, PIGR, FEN1, RC3H2, RXRA, DTL, CSPG4, CASZ1, TBC1D16, BBS12, EPS8L1, CDC42BPG, HSD17B14, C3orf52, KLRG2, HJURP, TMEM140, STAM, NUP93, CYP4X1, LRP8, BOLA3, SPTLC3, IL20RA
Column: aging-16-205961-s002.xlsx-Sheet1-Supplemental_Table_2_Hub_genes-WGCNA

Paper: PMC11386929
